Gene lists read by software from the paper's tables and supplementary files (Rummagene). Names were converted to human gene symbols, whatever the organism studied; row order is not kept.

Genes (251): ACE2 ACTB ACTL6A ADAR ADARB1 ANLN APEX1 AR ARID1A ASB3 ATG16L1 ATM ATP5F1A BARD1 BAZ1B BECN1 BIRC3 BRCA1 BRD2 BRD3 BRD4 BTRC CALD1 CAPRIN1 CAPZB CBX3 CCNF CD3E CDC42 CEBPA CENPA CEP164 CHAF1A CHD3 CHD4 CHMP4C CIT COIL COX15 CSNK1D CSNK2B CTCF CTR9 CUL5 CUL7 DAXX DCAF4 DCPS DDB2 DDX23 DLST DNAH2 DNAJC21 DNAJC8 DOT1L ECT2 EFTUD2 EIF6 ENY2 EP300 ERCC6 ERG ESR1 EZH2 FANCD2 FBL FBXW7 FKBP5 FOXC1 FOXD3 FTL G3BP2 GAPDH GATA3 GLYR1 GPATCH4 GRWD1 H1-4 H2AZ1 H2BC12 H2BC21 H3-3A H3-5 H3C1 H3C3 H4C1 HBP1 HDAC1 HDAC2 HDAC3 HECTD1 HMGA1 HMGB1 HMGN5 HNRNPAB HNRNPR HSD3B2 HSPA4 IFI16 IK ISG15 KIF14 KIF20A KIF23 KLHL20 LAMTOR5 LDHA LGALS9 LMNA LOXL2 LRRC31 LYN MAU2 MCM7 MECP2 MED15 MED24 MED27 MEN1 METTL14 MFAP1 MIDN MKRN2 MLLT1 MOB2 MSH2 MTA2 MYC MYH10 NAA40 NAPA NCSTN NECAP1 NIFK NLE1 NOAZFP NOP56 NOTCH1 NPM1 NR2C2 NTRK1 NUCKS1 NUCLEOLIN NUMA1 NUP43 NUPR1 OBSL1 OTUD6A PARP1 PDCD4 PDS5A PIAS4 PLAUR PLEKHA4 PML POLE3 POLR1E POLR1G PPARG PRC1 PRKN PSMB5 PSMD14 PSPC1 PTGES3 PYHIN1 RAD18 RAD50 RANBP2 RARA RBM14 RBM39 RBX1 RHOA RHOB RHOBTB1 RHOBTB2 RHOF RHOH RHOJ RHOV RND2 RNF4 RPA1 RPA2 RPA3 RPL10 RPL27 RPL31 RPL35 RPL5 RPS16 RPS24 RPS6 S100A9 SENP3 SFPQ SIRT6 SMARCA2 SMARCA4 SMARCB1 SMARCC1 SMARCC2 SMARCD1 SMARCD2 SMARCE1 SMC3 SMC5 SNRNP200 SNRNP40 SNRNP70 SNRPE SPICE1 SRP9 SRPK2 SRRM1 SRSF1 SSRP1 STAU1 STIP1 SUMO1 SUMO2 SUPT16H TAF15 TLE1 TOP1 TOP2A TOP2B TOPBP1 TP53 TRIM28 TRIM52 TRIM67 UBC UBE2I UNK USF1 USP11 USP7 UTP14A UTP14C VAMP4 VIRMA VRK1 WWP2 XPC XRCC6 YTHDF1 ZBTB2 ZMYND11 ZNF451
Column: mmc9.xlsx-TOP2B-TOP2B-Interacting_Proteins_retrieved_from_BioGRID

Genes (74): AKAP8L ASB3 CALD1 CAPRIN1 CAPZB CEP164 CFTR COX15 CSNK2B CUL5 DAXX DDX21 DGCR8 DLST DNAJC21 DYRK1A ESR1 FHIP2A FKBP5 FOXD3 FTL G3BP2 GATA3 GPATCH4 GRHL1 H1-4 H2AZ1 H2BC21 HMGA1 HMGB1 HMGN5 HSD3B2 JUN KLHL20 MED15 MED24 MED27 NAPA NCBP2 NECAP1 NOLC1 NOTCH1 NPM1 NSUN2 NUCKS1 NUMA1 PARP1 PIAS4 PLAUR PRKCD PSPC1 PTGES3 RPL10 RPL5 RPS16 RYBP SBDS SENP3 SF3B4 SMC5 SPICE1 SRP9 SRPK2 SSRP1 SYNGAP1 TOP1 TOP2A TRIM52 USF1 UVRAG VAMP4 VRK1 WAS ZNF451
Column: mmc9.xlsx-TOP2B-TOP2B-Interacting_Proteins_retrieved_from_IntAct

Genes (78): ADAR ANGEL1 ANK2 ATAD3B BAG2 BAG3 BAG4 BAG5 BLM CCAR2 CHFR CLTC DCAF11 DDX20 DFFA EPRS1 FTH1 GPRASP2 GPX1 GPX4 H1-4 H2BC21 HDAC6 HLTF HOXD13 HSPA1B HSPA4 HSPA4L HSPH1 IARS1 IMPDH2 ISX KPNA2 MAPK14 MARCHF7 MARS1 MTA2 MTCH2 MTCL3 MYLK NDUFAF7 NOP58 NSMCE4A NUDT11 NUP153 NUP50 PGM3 PKP4 PLCB3 POM121C PYGL RAB6A RANBP17 RB1CC1 RMI1 RMI2 RPS15A RPS19 RPS6KA6 S100A9 SARS1 SLC52A3 SPIDR SSB SSBP1 STUB1 TCF25 THOC1 TP73 VARS1 WARS1 XRN1 YARS1 YBX3 YTHDC2 ZKSCAN1 ZNF146 ZNF629
Column: mmc9.xlsx-TOP3A-HCIPs_Identified_Using_Custom_Control_Baits

Genes (994): AAMP AASDHPPT ABCD3 ABCE1 ABCF1 ABCF2 ABI1 ACADM ACADSB ACOT9 ACP1 ACSL1 ACSL3 ACTB ACTL6A ADAR ADSL AFG2A AFG2B AFG3L2 AGK AHCYL1 AHSA1 AK6 AKAP10 AKAP8 AKAP8L ALDH18A1 ALDH1B1 ALDH3A2 ALG1 ALYREF ANGEL1 ANK2 ANKRD28 ANKRD52 ANXA2 APRT ARAF ARCN1 ARF4 ARHGEF2 ARID1A ARL1 ARL8A ARMCX3 ASNS ASPH ASS1 ATAD2B ATAD3A ATAD3B ATL2 ATP1A1 ATP2A2 ATP5F1A ATP5F1B ATP5F1C ATP5MF ATP5MK ATP5PB ATP5PO ATP6V1A ATXN10 ATXN2 AUP1 AURKB BAG1 BAG2 BAG3 BAG4 BAG5 BBX BCAS2 BCKDHA BLM BSG BYSL C1orf35 C2CD2L C6orf120 CALU CAND1 CAPN1 CAPZA1 CAPZB CARM1 CASP14 CCAR2 CCDC47 CCDC8 CCDC85C CCT2 CCT3 CCT4 CCT5 CDC42EP1 CDC45 CDC5L CDC7 CDC73 CDIPT CDK1 CDK4 CDK5 CDKN2A CEBPZ CEP78 CFL1 CHCHD3 CHD1L CHFR CHLSN CHTF18 CHTOP CKAP2 CKAP4 CLN6 CLNS1A CLPX CLTC CMAS CMSS1 CNIH4 CNNM3 CNP COL1A2 COPA COPB1 COPB2 COPG1 COPG2 COQ8A COXFA4 CPSF1 CPSF2 CPSF3 CPT1A CPVL CSDE1 CSE1L CSNK2B CSTA CSTF1 CTBP1 CTBP2 CTPS1 CTPS2 CTSB CTSD CTU1 CUL7 CYC1 CYFIP1 DAGLB DAP3 DARS1 DBT DCAF11 DCAF7 DCAF8 DCD DCTN1 DCTPP1 DDB1 DDX1 DDX17 DDX18 DDX19A DDX20 DDX21 DDX24 DDX39A DDX3X DDX41 DDX5 DDX50 DDX52 DDX54 DDX55 DDX56 DFFA DGKE DHCR7 DHPS DHRS7B DHX15 DHX30 DHX36 DHX37 DHX57 DHX9 DIMT1 DIS3 DKC1 DLD DLST DNAAF5 DNAH5 DNAJA1 DNAJA2 DNAJA3 DNAJB11 DNAJB12 DNAJB4 DNAJB5 DNAJB6 DNAJC10 DNAJC11 DNAJC7 DNAJC9 DPM1 DPYSL2 DPYSL5 DSG2 DYNC1LI1 EBNA1BP2 ECHDC1 ECT2 EDC4 EEF1G EEF2 EFTUD2 EHD4 EIF2B4 EIF2S2 EIF2S3 EIF4A1 EIF4A3 EIF6 ELAC2 ELAVL1 ELOB ELOC ELP1 ELP3 EMD ENO1 ENTR1 EPRS1 ERH ERLIN1 ERLIN2 ESYT2 EXD2 EXOSC10 EXOSC2 EXOSC3 EXOSC4 EXOSC6 EXOSC7 EXOSC8 FAF2 FAHD1 FAHD2A FAM120A FANCD2 FAR1 FARSA FARSB FASN FAU FBL FBLL1 FDPS FEN1 FHL3 FIP1L1 FKBP4 FKBP8 FLAD1 FMR1 FTH1 FTSJ3 FUBP3 FXR1 FXR2 G3BP2 GALK1 GANAB GAR1 GARS1 GART GATAD2A GCDH GCN1 GEMIN4 GFPT1 GGT7 GINS1 GLO1 GLUD1 GMDS GMPPA GMPPB GMPS GNB2 GNL2 GNL3 GNL3L GPATCH4 GPRASP2 GPX1 GPX4 GRWD1 GTF2I GTF3C2 GTF3C3 GTF3C4 GTF3C5 GTPBP1 GTPBP4 H1-0 H1-10 H1-2 H1-4 H2AC14 H2AZ2 H2BC13 H2BC21 H3C15 H4C1 HACD3 HACL2 HADHA HADHB HAT1 HAUS8 HAX1 HDAC1 HDAC2 HDAC6 HDDC2 HERC5 HJURP HK1 HK2 HLA-B HLA-C HLTF HNRNPA0 HNRNPA1 HNRNPA2B1 HNRNPA3 HNRNPAB HNRNPC HNRNPD HNRNPF HNRNPH1 HNRNPH2 HNRNPH3 HNRNPK HNRNPL HNRNPM HNRNPR HNRNPU HNRNPUL1 HOXA13 HOXD13 HP1BP3 HSD17B10 HSD17B12 HSP90AA1 HSP90AB1 HSPA4 HSPA4L HSPBP1 HSPD1 HSPH1 HUWE1 IARS1 ICMT IDH2 IDH3A IDH3B IGBP1 IGF2BP1 IGF2BP3 IGHMBP2 IKBKG ILF2 ILF3 IMMT IMPA1 IMPDH2 INTS3 IPO4 IPO7 IPO9 IRAK1 ISX JUP KDELR2 KDM1A KHDRBS1 KHSRP KIF11 KIF2A KIFC1 KPNA1 KPNA2 KPNA3 KPNA6 KPNB1 KRI1 KRR1 KRT18 L2HGDH LARP1 LARP4 LARP4B LARP7 LBR LDHA LDHB LENG8 LMNA LMNB1 LMNB2 LPCAT1 LRPPRC LRRC47 LTV1 LUC7L2 LUC7L3 LYAR MAGED1 MAGED2 MAGED4 MAIP1 MAP2K3 MAP7 MAP7D1 MAP7D2 MAP7D3 MAPK1 MAPK14 MAPK9 MARCHF7 MARS1 MAT2A MATR3 MCM3 MCM4 MCM5 MCM6 MCM7 MCMBP MCU MEIOC MGST3 MLF2 MOV10 MRE11 MRPL11 MRPL15 MRPL22 MRPL24 MRPL37 MRPL38 MRPL4 MRPS10 MRPS11 MRPS14 MRPS15 MRPS18B MRPS2 MRPS21 MRPS22 MRPS23 MRPS24 MRPS25 MRPS26 MRPS27 MRPS28 MRPS31 MRPS34 MRPS35 MRPS5 MRPS6 MRPS7 MRPS9 MSH2 MSH6 MSI1 MSTO1 MT-CO2 MTA2 MTCH2 MTCL3 MTDH MTHFD1 MTHFD1L MTREX MYBBP1A MYEF2 MYH9 MYL12A MYL6 MYLK MYO6 NAMPT NAP1L1 NAT10 NCBP1 NCKAP1 NDUFA10 NDUFAF7 NDUFS2 NDUFS3 NFXL1 NHLRC2 NIFK NIPSNAP1 NIPSNAP2 NKRF NME1 NOL6 NOL9 NOM1 NONO NOP16 NOP2 NOP56 NOP58 NPEPPS NPM1 NSMCE4A NSUN2 NTPCR NUBP2 NUCLEOLIN NUDT11 NUP107 NUP133 NUP153 NUP155 NUP160 NUP188 NUP205 NUP43 NUP50 NUP85 NUP88 NUP93 NUP98 OAT OSGEP OXA1L PABPC1 PABPC4 PAF1 PANK4 PARP1 PATZ1 PCBP2 PCNA PDHA1 PDHB PDLIM7 PDS5A PDZD7 PELO PEX14 PFAS PFDN2 PFKL PFKM PFKP PGAM5 PGM3 PGRMC1 PHB1 PHB2 PHF6 PHF8 PHGDH PHKA2 PHKB PINX1 PJA1 PJA2 PKN3 PKP4 PLAA PLCB3 PNMA2 POLA2 POLD3 POLR2B POLR3A POLRMT POM121C PON2 POP1 PPAN PPM1A PPM1F PPM1G PPP1CA PPP2CB PPP2R1A PPP2R2A PPP3CA PPP4C PPP6C PPP6R1 PPP6R2 PPP6R3 PPT1 PRC1 PRDX1 PRDX2 PRDX4 PRDX6 PREB PRKAA1 PRKAG1 PRKDC PRKRA PRMT1 PRMT5 PRPF19 PRPS1 PRPSAP1 PRSS3 PSMA5 PSMA7 PSMB2 PSMC1 PSMC2 PSMC3 PSMC4 PSMC5 PSMC6 PSMD2 PSMD9 PTCD3 PTDSS1 PTPN1 PURA PYCR1 PYCR2 PYCR3 PYGB PYGL QARS1 QPCTL RAB13 RAB1B RAB5C RAB6A RAC1 RACK1 RAD21 RAD50 RAE1 RALY RAN RANBP17 RANGAP1 RAP2C RARS1 RB1CC1 RBBP4 RBBP7 RBFOX1 RBM10 RBM14 RBM17 RBM25 RBM27 RBM28 RBM39 RBM4 RBMX RCC1 RCC2 RCN1 RCN2 RCOR1 REPIN1 RFC1 RFC2 RFC3 RFC4 RFC5 RHOT1 RHOT2 RMI1 RMI2 RMP64 RNASEL RNF126 RNH1 RO60 RPA1 RPA2 RPA3 RPL10 RPL10A RPL11 RPL12 RPL13 RPL13A RPL14 RPL15 RPL17 RPL18 RPL18A RPL19 RPL21 RPL23A RPL24 RPL26 RPL27 RPL27A RPL28 RPL29 RPL3 RPL30 RPL31 RPL32 RPL34 RPL35 RPL35A RPL36 RPL36A RPL36AL RPL37A RPL38 RPL4 RPL5 RPL6 RPL7 RPL7A RPL8 RPL9 RPLP0 RPLP1 RPLP2 RPN1 RPN2 RPP30 RPS10 RPS11 RPS12 RPS13 RPS14 RPS15 RPS15A RPS16 RPS17 RPS18 RPS19 RPS2 RPS20 RPS23 RPS24 RPS25 RPS26 RPS3 RPS3A RPS4X RPS5 RPS6 RPS6KA6 RPS7 RPS8 RPS9 RPSA RRP12 RRP15 RRP1B RSL1D1 RTCB RTRAF RUVBL1 RUVBL2 S100A7 S100A8 S100A9 SAAL1 SAMHD1 SARS1 SART3 SATB2 SAV1 SCAMP3 SCO1 SCO2 SDF4 SDHA SDHB SEC13 SEC16A SEC61A1 SECISBP2 SENP1 SERBP1 SERPINB12 SERPINB3 SERPINH1 SF3B1 SF3B2 SF3B3 SF3B6 SFXN1 SFXN4 SGPL1 SHCBP1 SHMT2 SHROOM3 SLC16A1 SLC25A1 SLC25A10 SLC25A11 SLC25A12 SLC25A13 SLC25A21 SLC25A22 SLC25A3 SLC25A5 SLC27A4 SLC39A7 SLC3A2 SLC52A3 SMARCA1 SMARCA4 SMARCA5 SMC1A SMC2 SMC3 SMC4 SMN1 SNRNP200 SNRPA1 SNRPB2 SNRPD2 SNRPD3 SNRPN SPIDR SPTLC1 SRBD1 SRM SRP14 SRP68 SRPK1 SRPK2 SRPRB SRSF1 SRSF2 SRSF3 SRSF5 SRSF6 SRSF7 SRSF9 SSB SSBP1 SSR1 SSR4 STAG2 STAU1 STAU2 STIP1 STOML2 STRAP STT3A STT3B STUB1 SUCLA2 SUCLG1 SUGP2 SYNCRIP TARBP2 TARDBP TARS2 TATDN2 TBC1D15 TBL2 TCF25 TCP1 TCP11L1 TECR TELO2 TFAM TFB1M THEM6 THOC1 THOC2 THOC3 THTPA THUMPD3 TIMM23 TIPRL TKT TMCO1 TMED1 TMEM11 TMEM33 TMPO TOE1 TOMM22 TOP1 TOP3B TP53 TP73 TPP1 TRABD TRAFD1 TRIM28 TRIM32 TRIM4 TRIM56 TRIP13 TRIP6 TRMT1L TRMT2A TSLIG3A TTC27 TTC4 TUBG1 TUFM TXN U2AF2 U2SURP UBA52 UBE3C UBR5 UGDH UPF1 UPF3B UQCRC2 USP11 USP15 USP7 USP9X UTP15 UTP18 VAPA VARS1 VDAC2 VDAC3 VIM VPS16 VPS18 VPS33A VPS4A WARS1 WDHD1 WDR1 WDR26 WDR33 WDR36 WDR6 WDR76 WDR77 WDTC1 WT1 WTAP XPO1 XPOT XRCC5 XRCC6 XRN1 XRN2 YARS1 YBX1 YBX3 YIPF5 YTHDC2 YTHDF2 YWHAB YWHAE YWHAG YWHAH YWHAQ YWHAZ ZC3H18 ZC3H8 ZC3HAV1 ZFR ZKSCAN1 ZNF146 ZNF24 ZNF281 ZNF346 ZNF512 ZNF598 ZNF629 ZNF768 ZNG1A ZNG1B ZSWIM7
Column: mmc9.xlsx-TOP3A-HCIPs_IdentifiedUsing_CRAPome_Control_Dataset

Genes (107): AARS2 ATP5F1D ATPAF1 BLM BPNT1 BRCA1 BRCA2 BTF3 CCDC69 CDC6 CDC73 CEBPB CEP162 CHEK1 COX5B COX7A2 CUL3 DCUN1D4 ECHDC2 EGFR EGLN3 ETAA1 FAAP100 FANCA FANCD2 FANCG FANCM FBXO38 FBXW7 FEM1A FH H2BC21 H4C1 HERC2 HINT2 HMGA2 HROB ICAM4 KRAS LIG3 LLGL1 LSM11 MALSU1 MAP3K4 MAP7 MARCKSL1 MECP2 METTL17 METTL2A MIB1 MLH1 MRM1 MRPL21 MRPL23 MRPS18B MSH2 MTIF2 MTRF1 NAA38 NDUFV3 NF1 NIT1 NTRK1 ODAPH OXLD1 PALB2 PARP1 PDHA1 PDP1 PIP PLEKHA4 PLK1 RAD17 RAD21 RECQL5 RIT1 RMI1 RMI2 RPA1 RPA2 RPA3 RPS11 SDHB SLX1A SNAI1 SPIDR SSBP1 SSC4D TDRD3 TERF2 THEM4 TIPARP TMEM70 TMEM79 TOP3A TOP3B TP53 TRIM28 TRIM67 TSFM TSNAX TTF2 TTN UQCRFS1 WEE1 XPA YBEY
Column: mmc9.xlsx-TOP3A-TOP3A-Interacting_Proteins_retrieved_from_BioGRID

Genes (62): ATP5F1D ATPAF1 BLM BPNT1 BRCA1 CCDC69 CEP162 COX5B COX7A2 DDX21 ECHDC2 EGLN3 ERCC6L FANCA FEM1A FHIP1B H2BC21 HINT2 HMGA2 ICAM4 LIG3 MALSU1 MAP7 MAPT MARCKSL1 MECP2 METTL2A MRPL21 MRPL23 MRPS18B NAA38 NDUFAF7 NDUFV3 NIT1 ODAPH OXLD1 PDP1 PGAM5 PIP PLK1 PML RIF1 RMI1 RMI2 RPA1 RPA2 RPA3 SDHB SHLD2 SLX1A SPIDR SSBP1 SSC4D TERF2 THEM4 TINF2 TMEM70 TOP3A TP53 UQCRFS1 XPA YBEY
Column: mmc9.xlsx-TOP3A-TOP3A-Interacting_Proteins_retrieved_from_IntAct

Genes (44): ACOT1 ADCY6 ARHGEF40 C1QBP C5orf15 CCDC8 CHCHD2 CIAO2B CNKSR3 DDX19B DVL2 FBXL3 FMR1 H1-2 KDM4A LARP4 LBR LSM14B MMS19 MRPL20 MRPL21 MRPL3 MRPL42 MRPL43 MRPL44 MRPS33 MYPN NIPSNAP2 NOP9 POLDIP2 POM121 RAB6B SDCBP SLC16A2 TAF6L TDRD3 TDRKH TIPRL TTLL11 YY1AP1 ZBTB21 ZFP91 ZKSCAN8 ZNF579
Column: mmc9.xlsx-TOP3B-HCIPs_Identified_Using_Custom_Control_Baits

Genes (764): ABCD3 ABCF2 ACACA ACADM ACADSB ACOT1 ACOT9 ACSL3 ACTG1 ACTR2 ADAR ADCY6 AFG2A AFG3L2 AGK AHSA1 AIFM1 AKAP8 AKAP8L ALDH1B1 ALDH3A2 ALG1 ALYREF ARAF ARF4 ARHGEF40 ARL1 ARL8A ARMCX3 ASNS ATAD3A ATAD3B ATP1A1 ATP2A2 ATP5F1A ATP5F1B ATP5F1C ATP5MF ATP5MK ATP5PO AURKB BRIX1 BSG BYSL C1QBP C1orf35 C5orf15 CAND1 CAPN1 CAPRIN1 CCDC47 CCDC8 CCT3 CCT4 CDC42EP1 CDC45 CDC5L CDC7 CDIPT CDK1 CDK5 CDK5RAP1 CDKAL1 CEP170 CEP78 CFL1 CHCHD2 CHCHD3 CHLSN CHTF18 CHTOP CIAO1 CIAO2B CKAP4 CLNS1A CNKSR3 CNP COPA COPB1 COPB2 COQ8A COXFA4 CPSF3 CSDE1 CTBP1 CTBP2 CTPS1 CTSB CTU1 CYBC1 CYC1 CYFIP1 DACT3 DAP3 DARS1 DBT DCAF7 DCD DCTN1 DDB1 DDX1 DDX17 DDX18 DDX19B DDX20 DDX21 DDX24 DDX39A DDX3X DDX47 DDX5 DDX50 DDX54 DDX56 DHRS7B DHX15 DHX30 DHX36 DHX37 DHX57 DHX9 DIMT1 DIS3 DLD DNA2 DNAJA1 DNAJA2 DNAJA3 DNAJB12 DNAJB6 DNAJC10 DNAJC11 DNAJC16 DNAJC7 DNAJC9 DPM1 DTWD2 DVL2 EBNA1BP2 ECHDC1 ECT2 EEF1G EEF2 EFTUD2 EIF2S3 EIF4A1 ELAC2 ELAVL1 ELOB ELP1 EMD ENO1 EPRS1 ERAL1 ERBIN ERH ERLIN2 ESYT2 ETFA EXD2 FABP5 FAF2 FAM120A FAM193B FANCD2 FAR1 FARSA FARSB FAU FBL FBLL1 FBXL3 FBXO3 FBXO32 FIP1L1 FKBP8 FMR1 FXR1 FXR2 G3BP2 GALK1 GAN GANAB GARS1 GART GCDH GEMIN4 GFPT1 GLUD1 GMDS GMPPA GMPPB GNAS GNL3 GPN1 GPRASP2 GTF3C2 GTF3C3 GTF3C4 GTF3C5 GTPBP4 GTPBP6 H1-0 H1-10 H1-2 H1-3 H2AC14 H2BC13 H4C1 HACD3 HACL2 HADHA HAX1 HDAC1 HDDC2 HELZ HERC5 HIGD1A HK2 HLA-C HLTF HNRNPA0 HNRNPA1 HNRNPA2B1 HNRNPA3 HNRNPAB HNRNPC HNRNPD HNRNPDL HNRNPF HNRNPH1 HNRNPH2 HNRNPK HNRNPM HNRNPR HNRNPU HNRNPUL1 HP1BP3 HPRT1 HSD17B10 HSD17B12 HSDL2 HSP90AB1 HSPA4L HSPB1 HSPD1 HSPH1 IARS1 IDH2 IDH3A IDH3B IDH3G IGF2BP1 IGF2BP3 IGHMBP2 ILF2 ILF3 IMMT IMPA1 IPO7 IPO9 IRAK1 ITPA KDM4A KHDRBS1 KHSRP KIF7 KPNB1 KRI1 KRT18 L2HGDH LARP1 LARP4 LARP4B LAS1L LBR LDHA LDHB LENG8 LMNA LMNB1 LMNB2 LOC102724594 LPCAT1 LRPPRC LRRC47 LSM14A LSM14B LTV1 LUC7L LUC7L2 LUC7L3 LYAR MAD2L1 MAGED1 MAGED2 MAIP1 MAP2K2 MAP7 MAP7D1 MAP7D2 MAP7D3 MARS1 MAT2A MATR3 MAZ MCM3 MCM4 MCM6 MCM7 MGST3 MID1 MMS19 MOB4 MOGS MOV10 MRPL11 MRPL15 MRPL20 MRPL21 MRPL22 MRPL24 MRPL28 MRPL3 MRPL37 MRPL38 MRPL4 MRPL42 MRPL43 MRPL44 MRPS10 MRPS11 MRPS14 MRPS15 MRPS16 MRPS17 MRPS18B MRPS2 MRPS21 MRPS22 MRPS23 MRPS24 MRPS25 MRPS26 MRPS27 MRPS28 MRPS31 MRPS33 MRPS34 MRPS35 MRPS5 MRPS7 MRPS9 MSI1 MT-CO2 MTDH MTHFD1 MTHFD1L MYBBP1A MYH11 MYPN NAMPT NAP1L1 NAP1L4 NAT10 NCAPG2 NDUFA10 NDUFS2 NDUFS3 NDUFS7 NDUFS8 NEK7 NIPSNAP1 NIPSNAP2 NKIRAS2 NKRF NME2 NOL9 NOM1 NONO NOP2 NOP56 NOP58 NOP9 NPEPPS NPM1 NSF NSUN2 NTPCR NUBP2 NUCLEOLIN NUP160 NUP205 NUP214 NUP62 NUP88 NUP93 NUP98 OAT OSGEP OXA1L PABPC1 PABPC4 PARP1 PATZ1 PC PCBP2 PCNA PDCD11 PDHA1 PDHB PDLIM7 PELO PFKL PFKP PGAM5 PGM3 PGRMC1 PHB1 PHB2 PHF6 PHGDH PIK3R2 PLEKHH3 PNPLA6 POLD1 POLD3 POLDIP2 POLR1C POLR2B POLR3A POLRMT POM121 PPM1F PPM1G PPP1CC PPP2R1A PPP2R2A PPP6C PPP6R3 PPT1 PRDX1 PRDX4 PRKD2 PRKDC PRMT1 PRMT5 PRPF19 PRPF8 PRPS2 PRPSAP1 PRRC2A PRRC2B PRSS3 PSMA1 PSMA3 PSMA5 PSMA6 PSMA7 PSMB1 PSMB5 PSMB6 PSMC1 PSMC2 PSMC3 PSMC4 PSMC5 PSMC6 PSMD1 PSMD2 PSMD3 PTCD3 PTDSS1 PUM1 PYCR1 PYCR2 PYCR3 QPCTL RAB10 RAB13 RAB1B RAB5C RAB6B RAB9A RACK1 RAD21 RAD50 RAE1 RAF1 RAN RAP2C RBBP4 RBBP7 RBFOX2 RBM14 RBM25 RBM26 RBM27 RBM28 RBM34 RBM39 RBM4 RBMX RCN2 REPIN1 RFC1 RFC2 RFC3 RFC5 RHBDD2 RHOT1 RHOT2 RIOK1 RIOX2 RNF138 RNH1 RO60 RPL10 RPL10A RPL11 RPL12 RPL13 RPL13A RPL14 RPL15 RPL17 RPL18 RPL18A RPL19 RPL21 RPL22 RPL23A RPL24 RPL26 RPL27 RPL27A RPL28 RPL29 RPL3 RPL30 RPL31 RPL32 RPL34 RPL35 RPL35A RPL36 RPL36A RPL37A RPL38 RPL4 RPL5 RPL6 RPL7 RPL7A RPL8 RPL9 RPLP0 RPLP2 RPN1 RPN2 RPP30 RPS10 RPS11 RPS12 RPS13 RPS14 RPS15 RPS15A RPS16 RPS17 RPS18 RPS2 RPS20 RPS23 RPS24 RPS25 RPS26 RPS3 RPS3A RPS4X RPS5 RPS6 RPS6KA4 RPS7 RPS8 RPS9 RPSA RRAS2 RRP1 RRP12 RRP15 RRP1B RSL1D1 RTCB RUVBL2 SALL2 SAMHD1 SARS1 SCAMP3 SCO1 SCO2 SDCBP SDF4 SDHA SDHB SEC61A1 SEC61B SERBP1 SERPINH1 SF3B1 SF3B2 SF3B3 SFXN1 SFXN2 SFXN4 SHMT2 SHROOM3 SIX1 SKIC3 SLC16A1 SLC16A2 SLC1A5 SLC25A1 SLC25A10 SLC25A11 SLC25A12 SLC25A13 SLC25A21 SLC25A22 SLC25A5 SLC27A4 SLC3A2 SMARCA1 SMC1A SMC2 SMC3 SMC4 SNRNP200 SNRPD3 SNRPN SPART SPTLC1 SRM SRP14 SRPK1 SRPRB SRSF1 SRSF2 SRSF3 SRSF4 SRSF5 SRSF7 SRSF9 SSR1 SSR4 STAU1 STAU2 STOML2 STRAP STT3A STX17 SUCLA2 SUCLG1 SUGP2 SYDE1 SYNCRIP TAF6L TARDBP TBL2 TCF25 TCP1 TCP11L1 TDRD3 TDRKH TECR TELO2 TFB1M THTPA THUMPD3 TIMM17B TIMM21 TIMM23 TIMM29 TIMMDC1 TIPRL TMCO1 TMED10 TMEM11 TMEM160 TMEM165 TMEM33 TMPO TMTC3 TOE1 TOP1 TOP3A TPP1 TRABD TRAFD1 TRIM26 TRIM28 TRIM4 TRIM56 TRIP13 TRMT1L TSC2 TSLIG3A TTLL11 TUBG1 TUFM TXN U2AF2 UBAC2 UBAP2L UBE2O UBE3C UPF1 UQCRC2 USP11 UTP15 UTP18 VAPA VAT1 VDAC1 VDAC2 VDAC3 VIM VPS4A WDR33 WDR6 WDR77 XPO1 XPOT XRCC5 XRCC6 XRN2 YBX1 YBX3 YME1L1 YTHDC2 YTHDF2 YWHAE YWHAG YWHAQ YY1 YY1AP1 ZBTB21 ZC3H18 ZC3HAV1 ZFP91 ZFR ZKSCAN8 ZMYM4 ZNF24 ZNF281 ZNF346 ZNF526 ZNF579 ZNF593 ZNF598 ZNF629 ZNF703 ZNF768 ZNG1A
Column: mmc9.xlsx-TOP3B-HCIPs_IdentifiedUsing_CRAPome_Control_Dataset

Genes (1466): A4GALT ABCA2 ABCA7 ABCC10 ABCC3 ABCD1 ABL1 ABR ABTB2 ACACA ACIN1 ACOX3 ACTG1 ACTMAP ACTN1 ACTN4 ACTR1A ACTR1B ACTR2 ACTR3 ADAMTS7 ADAMTSL4 ADAMTSL5 ADAT1 ADCY7 ADCY9 ADGRA2 ADGRB2 ADGRL1 ADIRF AGAP3 AGO2 AGPAT2 AGRN AGTRAP AHDC1 AHNAK AHNAK2 AHSG AIMP1 AKAP13 AKAP8L AKNA AKT1 AKT2 ALKBH4 ALKBH6 ALOX5 AMBRA1 ANAPC15 ANKHD1 ANKHD1-EIF4EBP3 ANKLE1 ANKRD11 ANKRD13D ANKRD16 ANKRD17 ANKRD33B ANKRD34A ANKRD37 ANKRD9 ANKS6 ANO8 ANOS1 ANXA11 AOC2 AP1G2 AP2A1 AP2S1 AP3D1 AP4S1 APBA1 APBB3 APEH APOB APP APRT ARAP1 ARAP3 ARC ARFGEF2 ARHGAP17 ARHGAP21 ARHGAP26 ARHGAP33 ARHGAP35 ARHGAP44 ARHGEF10L ARHGEF11 ARHGEF19 ARHGEF2 ARHGEF4 ARHGEF40 ARID1A ARID3A ARPC1A ARPC2 ARPC3 ARPC4 ARRDC2 ARSG ARSJ ARVCF ATAD3A ATG10 ATG2A ATG9A ATMIN ATP13A1 ATP13A2 ATP2A3 ATP5PO ATP6AP2 ATPAF2 ATXN2 AXIN2 B4GALNT4 BABAM2 BAHCC1 BAHD1 BAMBI BANF1 BANP BAP1 BCAM BCAS3 BCL2L11 BCL2L13 BCL7A BCL9 BCR BICRA BIRC6 BLTP2 BMP4 BMP8B BRAT1 BRD2 BRD4 BTAF1 BTBD7 BTN3A2 BYSL C19orf44 C19orf47 C1QBP C1orf50 C2CD2 C2CD2L C2CD3 C3orf18 C6orf132 C8orf58 CABIN1 CABLES1 CACFD1 CACNA1H CAD CALCOCO2 CALM2 CAMSAP1 CANT1 CAPRIN1 CARD10 CASKIN1 CASZ1 CBLC CBR1 CBX2 CBX5 CC2D1A CCDC142 CCDC3 CCDC34 CCDC71L CCDC88C CCND3 CCNE1 CCNF CD276 CD2BP2 CDC14A CDC14B CDC42BPA CDC42BPB CDK12 CDK13 CDK5R1 CDK9 CDKAL1 CDPF1 CDR2L CEBPB CELF1 CELSR1 CELSR2 CELSR3 CENPF CENPV CEP131 CEP170B CEP192 CFAP43 CFL1 CHCHD3 CHCHD5 CHD5 CHD8 CHIC2 CHMP6 CHPF CHRM4 CHST15 CHSY1 CHURC1-FNTB CIAO1 CIAO2A CIAO2B CIC CIT CLASP2 CLCN7 CLDN23 CLDN3 CLDN4 CLDN7 CLN3 CLPX CLTA CLTCL1 CNBP CNOT1 CNOT10 CNOT11 CNOT12 CNOT2 CNOT6L CNOT7 CNPPD1 CNTROB COBL COL1A1 COL4A5 COMTD1 COQ4 CORO1B COX6A1 COXFA4 CPEB4 CPSF1 CPTP CPVL CRAMP1 CREB3 CRKL CRYBG2 CSAD CSDE1 CSNK1A1 CSNK1G2 CSPG4 CTC1 CTDNEP1 CTDP1 CTDSP2 CTIF CTSZ CUL2 CUL9 CYB561D2 CYB5R2 CYREN CYTH1 CYTH3 CYTH4 D2HGDH DAB2IP DACT1 DARS1 DAZL DCAF4 DCTN1 DCTN4 DDRGK1 DDX19B DDX20 DDX28 DDX39B DDX3X DDX56 DDX6 DEF6 DENND1A DENND5A DEPDC5 DGCR2 DGKQ DHX30 DHX34 DHX57 DHX9 DIAPH2 DIP2A DIP2C DIRAS1 DISP2 DKC1 DLAT DLL1 DLST DLX2 DMWD DNA2 DNAJA1 DNAJA2 DNAJC14 DNMBP DOC2A DOCK3 DOCK6 DOCK9 DOK4 DOT1L DPH2 DST DTX2 DUS1L DUSP16 DUSP5 DVL1 DVL2 DYNC1H1 DYRK1A DYSF ECE1 EDC4 EDF1 EFHD1 EFNA2 EHBP1L1 EHMT1 EIF2A EIF2B3 EIF4A1 EIF4A2 EIF4ENIF1 EIF4G1 EIF6 ELAC2 ELAVL1 ELL ELP6 EMID1 EML2 EML3 ENDOG ENGASE ENTPD2 ENTREP3 EP300 EP400 EPHB4 EPN3 EPOP EPPK1 EPRS1 EPS15L1 ERBB2 ERCC2 ERLIN2 ESPL1 ESRP2 ESYT1 ETFA EVI5L EXOC4 EXOSC6 EXOSC8 EXTL3 FAAP100 FAM110A FAM120A FAM120C FAM193B FAM20C FAM89A FANCA FANCI FASN FASTK FAT1 FBL FBLN5 FBRS FBRSL1 FBXL12 FBXL14 FBXL19 FBXL6 FBXO22 FBXO46 FEM1A FGFR1 FGFR2 FGFRL1 FHIP1B FKBP3 FLCN FLII FLNA FLNC FMR1 FNTB FOCAD FOSL2 FOXK1 FOXK2 FOXL1 FOXO3 FRAS1 FRMD8 FRYL FUBP3 FURIN FUT1 FXR1 FXR2 FYCO1 FZD1 FZD7 FZR1 G3BP1 G3BP2 GADD45A GADD45B GAGE2E GAREM1 GAREM2 GAS2L1 GATA2 GBA1 GBA2 GBF1 GBX2 GCN1 GDPD5 GEMIN5 GET4 GGA1 GGA3 GGT7 GKAP1 GLI1 GLRX3 GNA12 GNAI1 GNAI2 GNAI3 GNAS GNAZ GNG12 GORASP2 GPAT4 GPC2 GPC4 GPI GPRASP3 GRAMD2A GRB10 GRID1 GRIN2D GRK5 GRK6 GRN GRSF1 GRTP1 GRWD1 GTF2I GTF2IRD1 GTPBP1 GTPBP6 GTSE1 H2AC21 H2BC11 H2BC5 H3-3A H3C1 HADHA HADHB HAS3 HAUS4 HBD HCFC1 HDAC7 HDDC3 HDLBP HECTD1 HECTD4 HEG1 HELZ HELZ2 HERC1 HERC2 HES2 HES6 HEXA HEYL HIP1 HIP1R HIRA HIVEP2 HIVEP3 HMGN1 HMGN2 HMGN4 HMGXB3 HNRNPA0 HNRNPA3 HNRNPM HNRNPU HOXB13 HOXB4 HPS6 HR HSD17B12 HSP90B1 HSPA5 HSPG2 HTT HUWE1 HYOU1 IARS1 IBTK ICE1 IDUA IER5L IFNLR1 IFRD2 IGF1R IGF2BP1 IGF2BP2 IGF2R IGSF3 IL17RD IL17RE IL4R IMMT IMPDH1 INF2 INO80 INPP5E INPPL1 INTS1 INTS11 INTS5 IPO4 IPO5 IQCE IQGAP1 IQGAP3 IRAK1 IREB2 IRF5 IRS1 IRS2 ITGA3 ITGA5 ITGB4 ITGB5 ITPR2 ITPR3 ITPRIPL2 JADE1 JAG2 JAK2 JAK3 JMJD7-PLA2G4B JOSD1 JUN JUNB JUND KALRN KANK2 KANK3 KANSL1 KANSL3 KARS1 KAT2A KAT6A KAZALD1 KBTBD11 KCMF1 KCNG1 KCNH2 KCNH3 KCNJ11 KCNK5 KCNQ2 KCTD12 KCTD15 KDM3B KDM4A KDM6B KHNYN KIAA0319L KIAA0513 KIAA0930 KIAA2013 KIF14 KIF1B KIF23 KIF26A KIFC2 KIFC3 KLF10 KLF4 KLHL14 KLHL17 KLHL21 KLHL25 KLHL27 KLHL36 KMT2B KMT2C KMT2D KMT5C KRTAP4-12 KSR2 KTI12 KTN1 L1CAM LAD1 LAMA5 LAMB2 LAMB3 LAMC3 LANCL1 LARP4 LARP4B LARS1 LARS2 LAT2 LATS2 LDLR LHPP LIG3 LIMA1 LIME1 LLGL2 LMAN2L LMNB2 LMTK1 LMTK2 LMX1B LOC102724594 LONP1 LONRF1 LPAR5 LPIN3 LRBA LRFN1 LRP3 LRP4 LRP5 LRRC14 LRRC24 LRRC31 LRRC56 LRRC8E LRRK1 LRWD1 LSM1 LSM10 LSM12 LSM14A LSM14B LSM4 LTBP3 LTBP4 LTK LYAR LYN LYST LZTR1 MACROH2A1 MAD1L1 MADD MAEA MAFF MAML1 MAN2A2 MAN2B1 MAP1S MAP3K11 MAP3K5 MAPK8IP3 MAPKAPK2 MAPKAPK5 MAPKBP1 MARK4 MARVELD1 MARVELD3 MAST2 MBD3 MBD5 MBD6 MCF2L MCM3AP MCM5 MCRIP2 MDC1 MDFI MDN1 MED12 MED13 MED13L MED14 MEGF6 MEGF8 METTL27 MEX3B MEX3D MFHAS1 MFN2 MFSD12 MGAT1 MGAT4B MIB1 MIB2 MICAL3 MICALL1 MICOS13 MID2 MKRN2 MLLT1 MLLT10 MLLT6 MLXIP MMP14 MMP17 MMS19 MOCS2 MOGS MON2 MORN1 MOV10 MPP3 MPRIP MROH1 MROH6 MRPL11 MRPL21 MRPL46 MRPL55 MRPS12 MRPS7 MSH3 MSRB1 MST1R MSX2 MTA2 MTG2 MTHFD1L MTHFR MTMR14 MTMR3 MTMR8 MTOR MUS81 MVB12B MXD4 MXRA7 MYBL2 MYCBP2 MYCL MYCN MYH10 MYO10 MYO1B MYO1C MYO1D MYO1E MYO6 MYO7A MYO9B MYOF MYOM3 MYORG MYRF NACA2 NADK NADSYN1 NAGLU NAMPT NAPRT NAV1 NAV2 NBEAL2 NBL1 NBPF1 NCAPD2 NCK2 NCLN NCOA6 NCOR1 NCOR2 NDC80 NDOR1 NDST1 NDUFA1 NEDD1 NEK8 NF2 NFATC1 NFKB2 NFX1 NHSL1 NHSL3 NICN1 NINL NIPSNAP1 NISCH NLE1 NLGN2 NLRC5 NLRX1 NMT1 NOB1 NOC2L NOD2 NOP2 NOTCH1 NOTCH2 NPC1 NPHP4 NPRL3 NR2F2 NR2F6 NRF1 NSD1 NSD2 NSD3 NTPCR NTSR1 NUAK1 NUBPL NUDT19 NUDT21 NUFIP2 NUP188 NUP214 NUP85 OBSCN OFD1 OGA OGDHL ORAI1 ORC1 OSBPL5 OTUD4 OVOL1 P4HA1 PABPC1 PABPN1 PAIP1 PAIP2 PALD1 PALM PANX1 PAPLN PARVB PATL1 PAX2 PAXIP1 PC PCNT PCNX1 PCNX2 PCNX3 PCNX4 PCSK5 PCYT2 PDCD11 PDCD6IP PDE2A PDE4A PDHA1 PDIA5 PDZD8 PELP1 PER1 PER2 PEX6 PFAS PFKL PFKP PGAP3 PGRMC1 PHB1 PHC2 PHF12 PHGDH PHLDB1 PHLDB3 PI4KA PIAS4 PICK1 PIEZO1 PIGG PIGW PIK3C2B PIK3CD PIKFYVE PIM3 PIP5K1C PITPNM2 PITX1 PKD1 PKMYT1 PKN1 PKN3 PKP2 PLA2G4B PLA2G6 PLCD3 PLCG1 PLEC PLEKHA4 PLEKHG1 PLEKHG5 PLEKHH3 PLEKHM1 PLEKHM2 PLEKHO2 PLK1 PLK3 PLOD3 PLXNA1 PLXNA3 PLXNB2 PLXND1 PNMA2 PNPLA2 PNPLA6 POC1A POFUT1 POLDIP3 POLE POLG POLL POLR2A POLRMT POM121C POMGNT1 POMGNT2 PPA2 PPARA PPP1R15B PPP1R16A PPP1R26 PPP1R3B PPP1R9A PPP1R9B PPP2CB PPP2R3C PPP6R1 PPRC1 PRAG1 PRDM16 PREX1 PRH1 PRKACA PRKD2 PRKDC PRKN PRKRIP1 PRMT2IP PRMT5 PROM2 PRR12 PRRC2A PRRC2B PRRT4 PSENEN PSIP1 PSMB10 PSME4 PTCH1 PTPRF PTPRS PUF60 PUM1 PWWP2B PXN PYGB PYM1 R3HDM2 RAB11FIP3 RAB43 RABL6 RACGAP1 RAD51 RAD9A RADIL RAI1 RALGAPA2 RALGPS1 RANBP10 RAP1GAP2 RAP2B RAPGEF1 RAPGEF6 RARG RARS1 RASA3 RASAL1 RASD2 RASSF7 RBM11 RBM14 RBM15 RBM19 RBM33 RBM38 RBM47 RBM8A RBMS1 RBMX2 RC3H2 RCC1 RCN1 RDH10 RECQL5 RELB REPIN1 REPS1 REV3L REXO1 RGL2 RGMA RGS16 RHBDF1 RHBDF2 RHOA RHOC RHOF RHOT2 RHPN1 RIC1 RIC8A RIN3 RIOK1 RIPOR1 RMDN1 RMI1 RNF223 RNF40 RNF43 RNPEPL1 RPA1 RPA2 RPA3 RPAP1 RPL10 RPL13A RPL22 RPL27A RPP25L RPS10 RPS16 RPS20 RPS6KA2 RPSA RPTOR RRM2 RRM2B RRP12 RRS1 RTEL1 RTL6 RTTN RYR1 SAC3D1 SACK1F SACK1H SAFB SAFB2 SAMD4B SAP18 SAP30 SARS2 SBF1 SBF2 SBNO2 SCAF1 SCAP SCARA3 SCARB1 SCN5A SCN8A SCO2 SDF4 SDHA SDSL SEC16A SEC23A SEC23B SEC24A SEC24B SECISBP2 SEMA3F SEMA4B SEMA4F SEMA6B SEMA6C SEMA7A SENP2 SEPHS2 SETD1A SETD1B SETD5 SFI1 SGSM2 SH2B2 SH2B3 SH3BP4 SH3BP5L SH3PXD2B SH3RF1 SH3TC1 SHANK2 SHC1 SHISA5 SHROOM3 SIAH2 SIL1 SIPA1L2 SIPA1L3 SIRT2 SLC10A3 SLC12A4 SLC16A5 SLC1A5 SLC25A11 SLC25A13 SLC25A22 SLC25A39 SLC29A2 SLC2A1 SLC2A4RG SLC35A2 SLC35B3 SLC35E2B SLC37A3 SLC38A10 SLC45A1 SLC45A3 SLC52A2 SLC52A3 SLC61A1 SLC6A8 SLC7A1 SLC7A5 SLC8B1 SLCO4A1 SMAD7 SMAP2 SMC1A SMG5 SMG6 SMG7 SMURF2 SNAPC4 SND1 SNRNP40 SNRPA SNRPB SNX11 SNX15 SNX30 SNX8 SOCS3 SORBS3 SOWAHB SOX4 SPATA13 SPATA20 SPEG SPEN SPG7 SPHK1 SPHK2 SPIRE1 SPIRE2 SPOUT1 SPPL2B SPRED2 SPRY2 SPTAN1 SPTB SPTBN2 SRCAP SREBF1 SRGAP2 SRP14 SRP72 SRP9 SRSF9 SRXN1 SSBP1 SSBP4 SSH1 SSRP1 SSU72 SSX2IP ST14 ST3GAL1 STAU1 STEAP3 STK10 STK11IP STK32C STK36 STK40 STRAP STRN4 STX4 SUB1 SUFU SUGP2 SUMF1 SUPT16H SURF6 SVIL SYMPK SYNCRIP SYNE3 SYNE4 SYNJ1 SYNRG SYVN1 SZT2 TAF15 TAGLN TANC1 TANC2 TAOK2 TASP1 TBC1D16 TBC1D17 TBC1D24 TBC1D25 TBC1D9 TBC1D9B TBCD TBKBP1 TDRD3 TDRKH TEAD2 TEP1 TESK1 TEX19 TFAM TFCP2 TFE3 TFEB THADA THAP11 THAP8 THOC1 THOC2 TIA1 TIAM2 TIGD3 TIMM22 TIMM23B TINAGL1 TJP3 TKFC TLK1 TLN1 TLN2 TLNRD1 TMC6 TMCC2 TMCO6 TMEM120B TMEM127 TMEM129 TMEM132A TMEM158 TMEM187 TMEM203 TMEM216 TMEM259 TMEM268 TMEM8B TMEM94 TNFAIP2 TNFAIP3 TNFRSF21 TNK2 TNPO3 TNRC18 TNRC6B TNRC6C TOMM22 TOP3A TOP3B TOR4A TP53 TP53BP1 TP53I13 TPCN1 TPM1 TPM4 TPRA1 TPST2 TRAF4 TRAF7 TRAK1 TRAPPC12 TRAPPC9 TRIB1 TRIB3 TRIM25 TRIM28 TRIM41 TRIM56 TRIM7 TRIO TRMT1 TRMT11 TRNP1 TRPM4 TRRAP TSC2 TSNARE1 TSNAX TSR3 TTC3 TTC38 TTC5 TTLL4 TTYH3 TUBG1 TUFM TULP4 TXLNG TXNRD2 TXNRD3 TYK2 UBAP2 UBAP2L UBE3B UBE3C UBE4B UBL4A UBN1 UBR4 UCKL1 ULK1 ULK2 ULK4 UNC119 UNC13B UNC45A UNK UNKL UPF1 UPF2 URB1 USP10 USP34 USP40 USP7 UVRAG VAC14 VAMP8 VDAC1 VDAC2 VDAC3 VEPH1 VOPP1 VPS39 VWA5B2 VWA8 WASHC4 WDFY3 WDR1 WDR24 WDR36 WDR59 WDR70 WDR90 WIZ WNK1 WNK2 WNT7B WRAP53 WRN WWP1 XPO5 XPO6 XRCC5 XRCC6 XRN1 XXYLT1 YARS1 YBX1 YES1 YTHDF1 YTHDF2 YTHDF3 ZBED3 ZBED4 ZBTB4 ZBTB42 ZC3H11A ZC3H7A ZC3H7B ZC3HAV1 ZCCHC14 ZDHHC5 ZDHHC7 ZDHHC8 ZER1 ZFP36 ZFP36L2 ZFPM1 ZFR ZFYVE26 ZGPAT ZMIZ2 ZNF236 ZNF250 ZNF263 ZNF276 ZNF296 ZNF316 ZNF324B ZNF335 ZNF341 ZNF384 ZNF395 ZNF398 ZNF408 ZNF426 ZNF48 ZNF500 ZNF503 ZNF516 ZNF579 ZNF585A ZNF592 ZNF598 ZNF614 ZNF628 ZNF687 ZNF827 ZNF839 ZNF865 ZNRF1 ZNRF3 ZXDC ZZEF1
Column: mmc9.xlsx-TOP3B-TOP3B-Interacting_Proteins_retrieved_from_BioGRID

Genes (82): AARSD1 ACTN1 ADAMTSL4 ANAPC15 ANOS1 APBA1 ATG16L1 ATP6AP2 AXIN2 BMI1 CBX5 CDC14A CHIC2 CIAO1 CIAO2A COG4 DGCR8 FASTK GAGE2E GBA1 GPRASP3 H2AC21 H2BC11 H2BC5 H3-3A H3C1 HMGN1 HMGN2 HMGN4 HSPB8 KANK2 KDM4A KLHL14 KRTAP4-12 LIN28B LYAR MACROH2A1 MID2 MOCS2 NDC80 NOP2 NUDT21 PNMA2 POC1A POLDIP3 PRMT5 PSENEN PSIP1 RBM8A RBMX2 RCC1 RIOK1 RMDN1 RMI1 RPA1 RPL10 RPL22 RPL27A RPS11 RPS16 RPS3 SLC16A11 SNRNP40 SPRED2 SRP14 SRP72 SSX2IP SUB1 TAF15 TDRD3 TDRKH THOC1 THOC2 TOP3B TRIM41 TSNAX TSR3 VEPH1 ZNF250 ZNF408 ZNF800 ZZEF1
Column: mmc9.xlsx-TOP3B-TOP3B-Interacting_Proteins_retrieved_from_IntAct

Genes (52): ABCF1 ADD1 AFF4 CEBPZ CLOCK CPSF6 DCAF5 DDX10 DDX51 DEK DHX29 DNAJC2 EFTUD2 EIF5B ESF1 EXOSC10 EXOSC3 GNL2 GRSF1 KIN LLPH MAP4 MARK2 MCM10 MDC1 MTDH NOL6 NOLC1 NOP10 NOP2 PDCD11 PINX1 PPP1R10 PRPF3 PUM3 RBM28 RBM34 RCL1 RMP64 RPLP0 RPLP2 SART1 SELENOH SLTM SUPT16H TERF2 TRIP12 TSR1 TUT7 UBTF URB1 ZC3H15
Column: mmc10.xlsx-TOP1-HCIP_sublocalization-Gene_name

Genes (10): EIF5B ESF1 H1-2 H2AC20 MAGEE1 SMCHD1 TOP2B TRIM38 WDR37 ZNF451
Column: mmc10.xlsx-TOP2A-HCIP_sublocalization-Gene_name

Genes (8): DHX29 EIF5B ESF1 NUDT21 SERBP1 TMEM132A TOP2A ZNF451
Column: mmc10.xlsx-TOP2B-HCIP_sublocalization-Gene_name

Genes (72): ADAR ANGEL1 ANK2 ATAD3B BAG2 BAG3 BAG5 BLM CCAR2 CHFR CLTC DCAF11 DDX20 DFFA EPRS1 GPRASP2 GPX1 GPX4 H1-4 H2BC21 HDAC6 HLTF HOXD13 HSPA1B HSPA4 HSPA4L HSPH1 IARS1 IMPDH2 ISX KPNA2 MAPK14 MARCHF7 MARS1 MTA2 MTCH2 MTCL3 MYLK NOP58 NSMCE4A NUDT11 NUP153 NUP50 PGM3 PKP4 PLCB3 POM121C PYGL RAB6A RANBP17 RB1CC1 RMI1 RMI2 RPS19 RPS6KA6 S100A9 SARS1 SPIDR SSB SSBP1 STUB1 THOC1 TP73 VARS1 WARS1 XRN1 YARS1 YBX3 YTHDC2 ZKSCAN1 ZNF146 ZNF629
Column: mmc10.xlsx-TOP3A-HCIP_sublocalization-Gene_name

Genes (40): ACOT1 ADCY6 ARHGEF40 C1QBP CCDC8 CHCHD2 CIAO2B CNKSR3 DDX19B DVL2 FBXL3 FMR1 H1-2 KDM4A LARP4 LBR LSM14B MMS19 MRPL20 MRPL21 MRPL42 MRPL43 MRPL44 MYPN NIPSNAP2 NOP9 POLDIP2 POM121 RAB6B SDCBP SLC16A2 TAF6L TDRD3 TDRKH TIPRL YY1AP1 ZBTB21 ZFP91 ZKSCAN8 ZNF579
Column: mmc10.xlsx-TOP3B-HCIP_sublocalization-Gene_name

Paper: PMC12603752 (part 6 of 8)
